Gene lists read by software from the paper's tables and supplementary files (Rummagene). Names were converted to human gene symbols, whatever the organism studied; row order is not kept.

Genes (432): AACS, AAMDC, AARS2, ABCA5, ABCC8, ABHD11, ACADL, ACADS, ACOT1, ACOX3, ACP1, ACP6, ACSL6, ACYP1, ADA, ADCK1, ADCY2, ADH5, ADHFE1, ADO, ADPRHL1, ADSL, AGMAT, AIF1, AK3, AK5, AKAP12, ALAD, ALDH5A1, ALDH9A1, ALG12, AMPD3, AMZ2, ANKRD16, ANKRD27, ANXA11, AP2A2, APOL2, APPL2, ARL3, ARSA, ART3, ARVCF, ASPA, ASRGL1, ATP23, ATP5MJ, ATP5PO, ATP8A1, ATPAF2, BAG5, BBOX1, BCHE, BCS1L, BDH2, BLOC1S2, BLVRA, BTN2A1, BTN3A3, C19orf53, C1QBP, C1S, C2CD2, C2orf76, C4orf33, CALCOCO1, CAMKK2, CAND2, CAPG, CARS2, CASP7, CAST, CBR1, CCDC6, CCDC88A, CCDC91, CCM2, CD274, CD38, CDC42BPA, CERS1, CHD1L, CHKB, CISD1, CLGN, CLYBL, CNNM2, COA6, COA7, COMT, CORO2A, CORO7, COTL1, COX20, CPM, CUL9, CYB5R1, CYB5R3, CYP4F11, DBT, DCAKD, DDX18, DGKA, DGLUCY, DHRS1, DHRS11, DHTKD1, DIAPH1, DIP2A, DISP2, DLGAP2, DNAJA4, DNAJB1, DOC2A, DPYSL4, DUT, EFEMP1, EIF2A, EIF2B5, ENOSF1, ENPP4, EPHX2, EPS8L2, ERAP1, ERLIN1, ESD, ETFDH, ETHE1, EZR, FAAH, FAM185A, FBP1, FBXO22, FDPS, FLNC, FN3KRP, FNBP1, FOLH1, FRRS1L, FUCA2, GAA, GAK, GALK1, GALM, GART, GBA2, GDA, GDPGP1, GGCT, GLB1, GLDC, GLRX, GLRX5, GPC5, GPD1L, GPR180, GPX1, GPX4, GRHPR, GSDME, GSTM2, GSTM3, GSTP1, GSTZ1, HAGH, HDDC2, HDHD3, HIBCH, HIKESHI, HINT2, HINT3, HLA-A, HMGCL, HSD17B4, HSDL2, HSPA1A, HTATIP2, HYI, IARS2, ICA1L, IDH3A, IDNK, IFI30, IFIT2, IMMT, INPP1, INPP5A, IQGAP1, IQSEC1, ISCU, ISOC1, ITPA, IVD, JMJD6, KCNN3, KCTD21, KCTD8, KDSR, KHK, KIAA0930, KIF21B, LACTB, LDAH, LETMD1, LMBRD2, LPCAT2, LPIN1, LRRC20, LRRFIP1, LYPLAL1, LYRM4, LYRM9, LZTFL1, MACF1, MAP6, MBLAC2, MCTP1, MDH2, ME3, MECR, MESD, MGMT, MGST2, MICAL1, MICU3, MIMS2, MLEC, MMAA, MOCS1, MOGS, MPI, MRAS, MRE11, MRGPRF, MRPS24, MRS2, MSTO1, MTAP, MTARC1, MTHFD1, MTHFS, MUL1, MXRA7, MYOM2, MYORG, NAAA, NANS, NAPG, NAXD, NCALD, NDUFAF2, NDUFAF7, NENF, NFU1, NHLRC2, NIT2, NLRX1, NME1, NMNAT3, NMRK1, NMT2, NNT, NQO1, NQO2, NRIP2, NSUN2, NT5DC2, NUBPL, NUCB2, NUDCD1, NUDCD3, NUDT6, NUDT9, NUMB, OAS1, ODR4, OPA1, OPLAH, OXNAD1, P2RX7, PACSIN3, PAM16, PCYT1A, PDE1C, PDF, PDK1, PDLIM4, PEX6, PFKL, PGAM5, PGM1, PGM2L1, PGM3, PHYH, PIP4K2A, PISD, PITRM1, PLCD1, PLCXD3, PLEKHA2, PMM2, PNMA8B, POMGNT2, POR, PPA1, PPAT, PPID, PPIL3, PPM1F, PPP1R16A, PPP2R5C, PPTC7, PRKCB, PRKN, PSAT1, PSMD9, PTER, PTGR1, PTGS1, PYCR3, PYROXD2, QNG1, QPCT, QTMAN, RASAL1, RBP1, RBSN, RCN1, RDH13, RETREG2, REXO2, RFK, RFT1, RFTN1, RHOT2, RINT1, RMDN3, RNPEP, RPE, RTCA, RWDD1, SAT2, SBSPON, SCN4B, SCRG1, SCRIB, SCRN2, SCRN3, SDHAF4, SDR39U1, SEC14L2, SERGEF, SFXN4, SGSH, SH3PXD2B, SHF, SHPK, SIRT3, SLC14A1, SLC1A4, SLC22A23, SLC25A12, SLC25A15, SLC25A27, SLC2A5, SLC38A3, SLC44A2, SLC6A17, SNCG, SNTB1, SOD3, STING1, SURF1, SUSD5, SVBP, SWAP70, SYN3, SYNM, TALDO1, TAMM41, TAPBPL, TARS3, TBCD, TCP11L1, TESC, TFAM, TFB1M, THEM6, THNSL2, THUMPD3, TICAM2, TIMCC, TIMM21, TIMM9, TK2, TMEM14C, TMEM163, TMEM245, TMEM63A, TMPRSS5, TNS3, TOM1L2, TP53I3, TPD52L1, TPMT, TRAF6, TREX1, TRIAP1, TRIM25, TSLIG1, TSPAN9, TSTD1, TTC38, TTC5, TYMP, UAP1L1, UCHL3, UMPS, UQCR10, USO1, USP47, VAT1L, VPS13A, VTA1, VWA8, WARS2, WDR17, WDR41, WIPF3, WWOX, ZDHHC20, ZMPSTE24
Column: 41588_2025_2291_MOESM3_ESM.xlsx-Table_S8-Unnamed_1

Genes (6): ADH5, GBA1, METAP1, NBAS, PLCG1, PLXNA1
Column: 41588_2025_2291_MOESM3_ESM.xlsx-Table_S10-Unnamed_1; 41588_2025_2291_MOESM3_ESM.xlsx-Table_S10-Unnamed_2

Genes (1096): AADAT, AAMDC, AARS1, ABCA5, ABCB8, ABCB9, ABCF3, ABCG2, ABRACL, ACADS, ACADVL, ACAP2, ACAT2, ACE, ACOT7, ACOT8, ACOX2, ACP6, ACSBG1, ACSS2, ACTN1, ACTN2, ACTR1B, ACYP1, ADAM10, ADCY1, ADCY2, ADCY3, ADCY8, ADCY9, ADD3, ADGRL3, ADH1B, ADH1C, ADO, ADPRHL1, ADSS2, AGAP3, AGPS, AHSA1, AK5, AKAP5, AKR7A2, AKT3, ALDH16A1, ALDH2, ALG2, ALG5, ALOX5AP, AMPD2, AMT, ANK2, ANKRD13D, ANKRD45, ANO10, ANO5, ANP32A, ANXA3, APBA2, ARAP2, ARFGAP2, ARFGEF2, ARHGAP1, ARHGAP12, ARHGAP21, ARHGAP39, ARHGAP44, ARHGEF2, ARHGEF25, ARL3, ARL6IP4, ARMC10, ARPP21, ARSA, AS3MT, ASAP1, ASPHD1, ASPSCR1, ATE1, ATG2B, ATG5, ATG7, ATIC, ATL1, ATL3, ATP13A1, ATP1B3, ATP23, ATP2A2, ATP2C1, ATP8A2, AVL9, B3GLCT, B4GAT1, BAD, BAG5, BANF1, BASP1, BCAM, BCAT2, BCHE, BCS1L, BEGAIN, BIN1, BLOC1S2, BLTP1, BLTP3B, BMERB1, BOLA1, BORCS5, BORCS6, BORCS7, BRSK2, BSN, BTF3L4, C11orf68, C15orf40, C1QL3, C1QTNF4, C2orf76, C3orf18, CACNA1E, CACNA2D1, CACNA2D2, CACNA2D3, CACNB3, CACNB4, CACNG3, CADM1, CALB2, CALHM2, CALU, CAMKK2, CAMKV, CAMLG, CAMSAP3, CAP2, CAPG, CARM1, CARMIL1, CARNS1, CASKIN1, CASP7, CASTOR1, CCDC134, CCDC136, CCDC25, CCDC32, CCDC40, CCDC50, CCDC6, CCDC85A, CCDC9, CCDC90B, CCDC91, CCDC92, CCS, CCSAP, CCT3, CD2AP, CD38, CD40, CD82, CDA, CDC23, CDC42BPB, CDH13, CDH6, CDH9, CDK5RAP3, CENPV, CEP170, CEP170B, CERS1, CERS4, CGREF1, CHMP1A, CHMP2A, CHMP3, CHN1, CHORDC1, CHUK, CISD2, CKB, CKMT1B, CLCN3, CLEC2L, CLIP2, CLUH, CMPK1, CNNM2, CNPY4, CNTN2, CNTN4, COBL, COG4, COG7, COMTD1, COPG1, COQ8A, CORO1A, CORO7, COX11, CPD, CPLX1, CPLX2, CPNE4, CPNE7, CPNE8, CPT1C, CPTP, CRABP1, CRACDL, CRAT, CRELD2, CRK, CRLF1, CRYZ, CSDC2, CSDE1, CSE1L, CSMD2, CTH, CTNND1, CTSB, CTSF, CTSH, CTTN, CTTNBP2, CTU2, CUL2, CUL3, CUL7, CUL9, CWF19L1, CXADR, CYB561, CYP46A1, CYP7B1, CYRIB, CYSTM1, CZIB, DAB2IP, DAGLA, DARS2, DBNDD1, DCAF6, DCC, DCTN2, DDAH1, DDHD2, DECR1, DECR2, DEF8, DENND1A, DENND4B, DENR, DEPTOR, DESI1, DGKA, DGKB, DGKI, DHRS11, DIMT1, DIP2B, DIRAS1, DLG1, DLGAP2, DLST, DNAJA4, DNAJB4, DNAJC11, DNAJC12, DNAJC19, DNAJC28, DNAJC6, DNM3, DNPH1, DOC2A, DOCK4, DOCK9, DOP1B, DPCD, DPH3, DPP10, DPP3, DPY19L1, DPYSL4, DPYSL5, DST, DSTYK, DTD1, DTNBP1, DUS2, DUSP12, DUSP3, DYNC1I2, DYNLL1, EARS2, EBAG9, EEFSEC, EFL1, EFNA3, EFNA5, EGFR, EIF4E2, EIF4G3, EIF5B, ELAC2, ELOC, ELP1, ELP2, EMB, EML1, EML2, EML6, ENAH, ENDOG, EPB41L3, EPG5, EPHB2, EPHB6, EPHX2, EPN1, EPPK1, ERAP2, ERC1, ERCC2, ERI3, ERICH5, ERLEC1, ERLIN1, ERP29, ETNPPL, EVI5, EWSR1, EXD2, EXOC6, FAHD2B, FAM114A2, FAM120A, FAM120B, FAM171A2, FAM177A1, FAM221A, FAM81A, FARP1, FARP2, FARS2, FASTKD4, FBXL20, FBXO27, FCGRT, FGF1, FH, FHIP2B, FKBP15, FLCN, FLOT2, FMN2, FMNL2, FRMD5, FYN, GABRB1, GAD2, GALC, GALK1, GALK2, GAPDH, GAPVD1, GARNL3, GATC, GATD1, GBA1, GBE1, GC, GCHFR, GDI2, GDPD1, GFAP, GGACT, GGH, GGT7, GLB1, GLG1, GLMN, GLRA3, GLRX2, GLS, GLTP, GMPPB, GNAZ, GNG10, GNG7, GNL3, GNPDA1, GNPDA2, GNS, GOLGA3, GOPC, GOSR1, GPM6A, GPNMB, GPR155, GPR37, GPRC5B, GPSM1, GPT, GPX1, GRIK2, GRIN2A, GRIP2, GRM1, GRM2, GRM3, GRM5, GRM8, GRN, GRPEL1, GSDME, GSS, GSTCD, GSTK1, GTF2I, GUCY1A1, HABP4, HACD2, HACE1, HADHA, HAGH, HARS1, HARS2, HDDC3, HDGF, HECTD4, HECW2, HERC1, HEXD, HIBADH, HIP1R, HMOX2, HOGA1, HOMER1, HOMER2, HOOK1, HP1BP3, HPCAL4, HSCB, HSPA12A, HSPD1, HSPE1, HSPG2, HTR1A, HYI, HYKK, HYPK, IARS2, ICA1L, IDE, IDUA, IGFBP2, IMPACT, INPP4A, INPP4B, INPP5D, IPO9, IRF3, ISCA2, ISLR, ISLR2, ISOC1, ISYNA1, ITGA1, ITGAM, ITIH3, ITPKB, JAKMIP3, JPT1, KARS1, KATNAL1, KCNIP2, KCNJ11, KCNK4, KCNMA1, KCTD10, KCTD16, KCTD2, KCTD21, KCTD7, KDSR, KHK, KIAA1549, KIF2A, KIF5A, KIFC2, KPNA2, KPNA4, KRI1, KYAT3, LACTB, LARP6, LARS1, LAYN, LCP1, LGALS3, LIMA1, LIME1, LIMS1, LIN7A, LINGO1, LLGL1, LMAN2, LMAN2L, LMF2, LMOD1, LMTK1, LNPEP, LONRF2, LPP, LRFN5, LRP4, LRRC57, LRRC8C, LRSAM1, LSM1, LSM6, LSS, LURAP1, LXN, LY6H, LYRM4, LYRM9, LYSMD1, LYZ, LZTS1, MADD, MAGI1, MAIP1, MAN2A2, MAP1LC3A, MAP2K1, MAP2K5, MAPDA, MAPK10, MAPK3, MAPRE3, MAPT, MBLAC2, MCCC1, MCTP1, MDH1, MDN1, ME1, MECR, MEGF9, METTL13, METTL14, MGARP, MGMT, MGST1, MIMS2, MINDY2, MIOS, MIPEP, MKRN1, MLEC, MLF1, MLF2, MMAB, MMS19, MOBP, MOGS, MON1A, MON1B, MPP2, MPP3, MRAS, MRPL11, MRPL48, MRTFB, MSH2, MSH3, MSH6, MTARC1, MTCH2, MTFMT, MTFP1, MTFR1L, MTPN, MTSS2, MVK, MVP, MYO18A, MYO1C, MYO1E, NAA25, NAA80, NAGA, NASP, NAT10, NAV1, NCAM1, NCK1, NCKIPSD, NDRG4, NDUFA6, NDUFAF1, NDUFAF7, NDUFS2, NEBL, NECAB1, NECTIN2, NEFH, NEFM, NEK4, NEK7, NEK9, NFXL1, NGEF, NHEJ1, NHERF2, NHLRC2, NIPAL3, NIPSNAP1, NIPSNAP2, NME2, NMT1, NOLC1, NOP58, NPC1, NPEPPS, NPM1, NQO1, NRAS, NRBF2, NRBP2, NRDC, NRP2, NSF, NSFL1C, NT5C, NT5C1A, NT5C2, NT5DC3, NTM, NTNG1, NUBP2, NUCB2, NUDCD1, NUDCD3, NUP85, NWD2, OCIAD1, OCIAD2, OGA, OGDH, OGFOD2, OLA1, OMG, OPA1, OPA3, OPCML, OPTN, ORC4, OSBPL1A, OSBPL2, OSBPL3, OTUD7A, OTULIN, OXNAD1, P2RX7, P2RY12, PABPC1, PACSIN1, PACSIN2, PACSIN3, PALS2, PAM, PANK2, PANK4, PARL, PARP10, PBXIP1, PC, PCDH17, PCDHB10, PCDHB5, PCLO, PCMT1, PCYOX1L, PDCD10, PDE4B, PDF, PDHB, PDIA3, PDLIM2, PDP1, PDPR, PEA15, PEAK1, PEBP1, PEX11A, PEX3, PEX5L, PEX6, PGAM5, PGAP1, PGM2L1, PGM3, PGP, PHLPP2, PHYHIPL, PIH1D1, PIK3C2A, PIK3C3, PIK3IP1, PIK3R2, PISD, PITPNM2, PKP4, PLA2G4A, PLCB1, PLCB3, PLCB4, PLCD1, PLCD3, PLCG1, PLCH2, PLCL1, PLEC, PLEKHA1, PLEKHA2, PLEKHA5, PLEKHB1, PLEKHO2, PLTP, PLXNA4, PLXNB2, PMF1, PMM1, PNISR, PNMA2, PNPLA7, PNPT1, POLG2, POLI, POLR2E, POR, PPFIA3, PPIB, PPIG, PPIP5K2, PPM1F, PPM1J, PPME1, PPP1R14B, PPP1R16A, PPP1R21, PPP1R37, PPP2R2A, PPP3CA, PPP3CC, PPTC7, PRAG1, PRDX2, PRDX5, PRDX6, PRKAR2A, PRKCA, PRMT2, PRMT3, PRMT7, PRP4K, PRUNE1, PSEN1, PSMA4, PSMB3, PSMB4, PSMD5, PSMG1, PTER, PTK2B, PTPA, PTPMT1, PTPN11, PTPN23, PTPRF, PTPRJ, PTPRT, PUF60, PVR, PYGL, PYROXD2, QPCT, QTRT2, RAB11FIP5, RAB18, RAB26, RAB27B, RAB29, RAB31, RAB3C, RAB3IP, RAB5A, RAB5B, RAB6A, RAB7A, RABEP1, RABGAP1, RABGAP1L, RABL2B, RALY, RAP1A, RAP1GAP, RAP2B, RAPGEF2, RASA1, RASGRF1, RASGRF2, RASGRP1, RBP7, RCAN1, RCC1L, RCHY1, RCN2, RCSD1, RETREG2, RETREG3, RGS17, RGS6, RHBDL2, RHCG, RIMS3, RIN1, RIPK2, RIT2, RLBP1, RMC1, RMDN3, RNF123, RNF141, RNLS, RNPEP, RPH3A, RPTOR, RRAS2, RTF2, RTN1, RTN4, RTP1, RWDD1, SAMD10, SAR1B, SARM1, SBF2, SCAI, SCAMP1, SCFD1, SCG3, SCG5, SCLY, SCN1A, SCN2A, SCO1, SCRIB, SCRN3, SCYL2, SDC4, SDHAF4, SEC23IP, SEC24C, SELENOM, SEPTIN3, SEPTIN4, SERGEF, SETD9, SEZ6L, SF3B1, SGIP1, SGSM1, SGTA, SGTB, SH3GL3, SHC3, SHD, SHISA9, SHMT1, SIAE, SIPA1L1, SIRPA, SIRPB1, SIRT5, SKIC8, SLC12A9, SLC16A3, SLC20A2, SLC24A2, SLC25A12, SLC25A17, SLC25A19, SLC25A24, SLC25A40, SLC29A2, SLC30A9, SLC35A4, SLC35G2, SLC38A3, SLC39A10, SLC44A2, SLC4A1AP, SLC4A8, SLC5A6, SLC6A11, SLC75A1, SLC7A8, SLC8A1, SLC8A2, SLC8A3, SLC9B2, SMCR8, SMG6, SMPD3, SMYD5, SNAP29, SNAP91, SNCA, SND1, SNF8, SNX1, SNX11, SNX16, SNX17, SNX19, SNX27, SNX29, SNX32, SNX8, SOAT1, SORBS3, SORCS2, SORCS3, SOWAHA, SPATA2, SPATA33, SPATS2L, SPECC1, SPEG, SPRY2, SPRYD4, SPTB, SPTBN2, SRR, SSB, STARD3, STARD7, STAT6, STAU1, STBD1, STIP1, STK32C, STK38L, STK4, STON2, STUM, STX1B, STX4, STX6, STXBP5, SUN2, SYN2, SYNDIG1, SYNPO2, SYT13, SZRD1, TAC1, TACC2, TANC2, TANGO2, TARS2, TBC1D13, TBC1D19, TBC1D5, TBK1, TDRKH, TECPR1, TERF2IP, TEX264, TGFBRAP1, TGOLN2, THEM6, THOP1, THSD7A, THUMPD3, TIPE3, TIRAP, TKFC, TKT, TLCD4, TM6SF1, TMA7, TMCC2, TMEM106B, TMEM120A, TMEM120B, TMEM132B, TMEM165, TMEM169, TMEM175, TMEM230, TMEM231, TMEM25, TMEM33, TMT1B, TMX1, TNR, TOM1L2, TOMM34, TOR1A, TOR1AIP2, TP53BP1, TPCN1, TPD52L2, TPM1, TPP1, TPP2, TPPP3, TPRKB, TRAF2, TRAF3, TRAPPC3, TREX1, TRIAP1, TRIM28, TRIM4, TRIM65, TRMT1, TRMT61B, TRUB1, TSFM, TSLIG3C, TSPAN14, TSPAN8, TSPO, TTC1, TTC19, TTL, TTYH3, TUBG2, TWF2, TXNDC15, TYW5, UBE2R2, UBE2V1, UBE2Z, UBE3B, UBFD1, UBQLN4, UBXN2B, UFSP1, UGDH, UMPS, UROS, USP4, USP47, UTRN, VAMP2, VAMP4, VCP, VDAC2, VKORC1, VPS37B, VPS4A, VWC2L, WASHC3, WDFY3, WDR18, WDR6, WIPF3, WIPI2, WNK2, WWP2, XPNPEP1, XRCC6, YARS1, YEATS4, YIF1A, YOD1, YWHAE, ZC3H15, ZDHHC5, ZFYVE1, ZFYVE21, ZMAT2, ZW10, ZYX, ZZEF1
Column: 41588_2025_2291_MOESM3_ESM.xlsx-Table_S11-Unnamed_1

Genes (1098): AADAT, AAMDC, AARS1, ABCA5, ABCB8, ABCB9, ABCF3, ABCG2, ABRACL, ACADS, ACADVL, ACAP2, ACAT2, ACE, ACOT7, ACOT8, ACOX2, ACP6, ACSBG1, ACSS2, ACTN1, ACTN2, ACTR1B, ACYP1, ADAM10, ADCY1, ADCY2, ADCY3, ADCY8, ADCY9, ADD3, ADGRL3, ADH1B, ADH1C, ADO, ADPRHL1, ADSS2, AGAP3, AGPS, AHSA1, AK5, AKAP5, AKR7A2, AKT3, ALDH16A1, ALDH2, ALG2, ALG5, ALOX5AP, AMPD2, AMT, ANK2, ANKRD13D, ANKRD45, ANO10, ANO5, ANP32A, ANXA3, APBA2, ARAP2, ARFGAP2, ARFGEF2, ARHGAP1, ARHGAP12, ARHGAP21, ARHGAP39, ARHGAP44, ARHGEF2, ARHGEF25, ARL3, ARL6IP4, ARMC10, ARPP21, ARSA, AS3MT, ASAP1, ASPHD1, ASPSCR1, ATE1, ATG2B, ATG5, ATG7, ATIC, ATL1, ATL3, ATP13A1, ATP1B3, ATP23, ATP2A2, ATP2C1, ATP8A2, AVL9, B3GLCT, B4GAT1, BAD, BAG5, BANF1, BASP1, BCAM, BCAT2, BCHE, BCS1L, BEGAIN, BIN1, BLOC1S2, BLTP1, BLTP3B, BMERB1, BOLA1, BORCS5, BORCS6, BORCS7, BRSK2, BSN, BTF3L4, C11orf68, C15orf40, C1QL3, C1QTNF4, C2orf76, C3orf18, CACNA1E, CACNA2D1, CACNA2D2, CACNA2D3, CACNB3, CACNB4, CACNG3, CADM1, CALB2, CALHM2, CALU, CAMKK2, CAMKV, CAMLG, CAMSAP3, CAP2, CAPG, CARM1, CARMIL1, CARNS1, CASKIN1, CASP7, CASTOR1, CCDC134, CCDC136, CCDC25, CCDC32, CCDC40, CCDC50, CCDC6, CCDC85A, CCDC9, CCDC90B, CCDC91, CCDC92, CCS, CCSAP, CCT3, CD2AP, CD38, CD40, CD82, CDA, CDC23, CDC42BPB, CDH13, CDH6, CDH9, CDK5RAP3, CENPV, CEP170, CEP170B, CERS1, CERS4, CGREF1, CHMP1A, CHMP2A, CHMP3, CHN1, CHORDC1, CHUK, CISD2, CKB, CKMT1B, CLCN3, CLEC2L, CLIP2, CLUH, CMPK1, CNNM2, CNPY4, CNTN2, CNTN4, COBL, COG4, COG7, COMTD1, COPG1, COQ8A, CORO1A, CORO7, COX11, CPD, CPLX1, CPLX2, CPNE4, CPNE7, CPNE8, CPT1C, CPTP, CRABP1, CRACDL, CRAT, CRELD2, CRK, CRLF1, CRYZ, CSDC2, CSDE1, CSE1L, CSMD2, CTH, CTNND1, CTSB, CTSF, CTSH, CTTN, CTTNBP2, CTU2, CUL2, CUL3, CUL7, CUL9, CWF19L1, CXADR, CYB561, CYP46A1, CYP7B1, CYRIB, CYSTM1, CZIB, DAB2IP, DAGLA, DARS2, DBNDD1, DCAF6, DCC, DCTN2, DDAH1, DDHD2, DECR1, DECR2, DEF8, DENND1A, DENND4B, DENR, DEPTOR, DESI1, DGKA, DGKB, DGKI, DHRS11, DIMT1, DIP2B, DIRAS1, DLG1, DLGAP2, DLST, DNAJA4, DNAJB4, DNAJC11, DNAJC12, DNAJC19, DNAJC28, DNAJC6, DNM3, DNPH1, DOC2A, DOCK4, DOCK9, DOP1B, DPCD, DPH3, DPP10, DPP3, DPY19L1, DPYSL4, DPYSL5, DST, DSTYK, DTD1, DTNBP1, DUS2, DUSP12, DUSP3, DYNC1I2, DYNLL1, EARS2, EBAG9, EEFSEC, EFL1, EFNA3, EFNA5, EGFR, EIF4E2, EIF4G3, EIF5B, ELAC2, ELOC, ELP1, ELP2, EMB, EML1, EML2, EML6, ENAH, ENDOG, EPB41L3, EPG5, EPHB2, EPHB6, EPHX2, EPN1, EPPK1, ERAP2, ERC1, ERCC2, ERI3, ERICH5, ERLEC1, ERLIN1, ERP29, ETNPPL, EVI5, EWSR1, EXD2, EXOC6, FAHD2B, FAM114A2, FAM120A, FAM120B, FAM171A2, FAM177A1, FAM221A, FAM81A, FARP1, FARP2, FARS2, FASTKD4, FBXL20, FBXO27, FCGRT, FGF1, FH, FHIP2B, FKBP15, FLCN, FLOT2, FMN2, FMNL2, FRMD5, FYN, GABRB1, GAD2, GALC, GALK1, GALK2, GAPDH, GAPVD1, GARNL3, GATC, GATD1, GBA1, GBE1, GC, GCHFR, GDI2, GDPD1, GFAP, GGACT, GGH, GGT7, GLB1, GLG1, GLMN, GLRA3, GLRX2, GLS, GLTP, GMPPB, GNAZ, GNG10, GNG7, GNL3, GNPDA1, GNPDA2, GNS, GOLGA3, GOPC, GOSR1, GPM6A, GPNMB, GPR155, GPR37, GPRC5B, GPSM1, GPT, GPX1, GRIK2, GRIN2A, GRIP2, GRM1, GRM2, GRM3, GRM5, GRM8, GRN, GRPEL1, GSDME, GSS, GSTCD, GSTK1, GTF2I, GUCY1A1, HABP4, HACD2, HACE1, HADHA, HAGH, HARS1, HARS2, HDDC3, HDGF, HECTD4, HECW2, HERC1, HEXD, HIBADH, HIP1R, HMOX2, HOGA1, HOMER1, HOMER2, HOOK1, HP1BP3, HPCAL4, HSCB, HSPA12A, HSPD1, HSPE1, HSPG2, HTR1A, HYI, HYKK, HYPK, IARS2, ICA1L, IDE, IDUA, IGFBP2, IMPACT, INPP4A, INPP4B, INPP5D, IPO9, IRF3, ISCA2, ISLR, ISLR2, ISOC1, ISYNA1, ITGA1, ITGAM, ITIH3, ITPKB, JAKMIP3, JPT1, KARS1, KATNAL1, KCNIP2, KCNJ11, KCNK4, KCNMA1, KCTD10, KCTD16, KCTD2, KCTD21, KCTD7, KDSR, KHK, KIAA1549, KIF2A, KIF5A, KIFC2, KPNA2, KPNA4, KRI1, KYAT3, LACTB, LARP6, LARS1, LAYN, LCP1, LGALS3, LIMA1, LIME1, LIMS1, LIN7A, LINGO1, LLGL1, LMAN2, LMAN2L, LMF2, LMOD1, LMTK1, LNPEP, LONRF2, LPP, LRFN5, LRP4, LRRC57, LRRC8C, LRSAM1, LSM1, LSM6, LSS, LURAP1, LXN, LY6H, LYRM4, LYRM9, LYSMD1, LYZ, LZTS1, MADD, MAGI1, MAIP1, MAN2A2, MAP1LC3A, MAP2K1, MAP2K5, MAPDA, MAPK10, MAPK3, MAPRE3, MAPT, MBLAC2, MCCC1, MCTP1, MDH1, MDN1, ME1, MECR, MEGF9, METTL13, METTL14, MGARP, MGMT, MGST1, MIMS2, MINDY2, MIOS, MIPEP, MKRN1, MLEC, MLF1, MLF2, MMAB, MMS19, MOBP, MOGS, MON1A, MON1B, MPP2, MPP3, MRAS, MRPL11, MRPL48, MRTFB, MSH2, MSH3, MSH6, MTARC1, MTCH2, MTFMT, MTFP1, MTFR1L, MTPN, MTSS2, MVK, MVP, MYO18A, MYO1C, MYO1E, NAA25, NAA80, NAGA, NASP, NAT10, NAV1, NBL1, NCAM1, NCK1, NCKIPSD, NDRG4, NDUFA6, NDUFAF1, NDUFAF7, NDUFS2, NEBL, NECAB1, NECTIN2, NEFH, NEFM, NEK4, NEK7, NEK9, NFXL1, NGEF, NHEJ1, NHERF2, NHLRC2, NIPAL3, NIPSNAP1, NIPSNAP2, NME2, NMT1, NOLC1, NOP58, NPC1, NPEPPS, NPM1, NQO1, NRAS, NRBF2, NRBP2, NRDC, NRP2, NSF, NSFL1C, NT5C, NT5C1A, NT5C2, NT5DC3, NTM, NTNG1, NUBP2, NUCB2, NUDCD1, NUDCD3, NUP85, NWD2, OCIAD1, OCIAD2, OGA, OGDH, OGFOD2, OLA1, OMG, OPA1, OPA3, OPCML, OPTN, ORC4, OSBPL1A, OSBPL2, OSBPL3, OTUD7A, OTULIN, OXNAD1, P2RX7, P2RY12, PABPC1, PACSIN1, PACSIN2, PACSIN3, PALS2, PAM, PANK2, PANK4, PARL, PARP10, PAXX, PBXIP1, PC, PCDH17, PCDHB10, PCDHB5, PCLO, PCMT1, PCYOX1L, PDCD10, PDE4B, PDF, PDHB, PDIA3, PDLIM2, PDP1, PDPR, PEA15, PEAK1, PEBP1, PEX11A, PEX3, PEX5L, PEX6, PGAM5, PGAP1, PGM2L1, PGM3, PGP, PHLPP2, PHYHIPL, PIH1D1, PIK3C2A, PIK3C3, PIK3IP1, PIK3R2, PISD, PITPNM2, PKP4, PLA2G4A, PLCB1, PLCB3, PLCB4, PLCD1, PLCD3, PLCG1, PLCH2, PLCL1, PLEC, PLEKHA1, PLEKHA2, PLEKHA5, PLEKHB1, PLEKHO2, PLTP, PLXNA4, PLXNB2, PMF1, PMM1, PNISR, PNMA2, PNPLA7, PNPT1, POLG2, POLI, POLR2E, POR, PPFIA3, PPIB, PPIG, PPIP5K2, PPM1F, PPM1J, PPME1, PPP1R14B, PPP1R16A, PPP1R21, PPP1R37, PPP2R2A, PPP3CA, PPP3CC, PPTC7, PRAG1, PRDX2, PRDX5, PRDX6, PRKAR2A, PRKCA, PRMT2, PRMT3, PRMT7, PRP4K, PRUNE1, PSEN1, PSMA4, PSMB3, PSMB4, PSMD5, PSMG1, PTER, PTK2B, PTPA, PTPMT1, PTPN11, PTPN23, PTPRF, PTPRJ, PTPRT, PUF60, PVR, PYGL, PYROXD2, QPCT, QTRT2, RAB11FIP5, RAB18, RAB26, RAB27B, RAB29, RAB31, RAB3C, RAB3IP, RAB5A, RAB5B, RAB6A, RAB7A, RABEP1, RABGAP1, RABGAP1L, RABL2B, RALY, RAP1A, RAP1GAP, RAP2B, RAPGEF2, RASA1, RASGRF1, RASGRF2, RASGRP1, RBP7, RCAN1, RCC1L, RCHY1, RCN2, RCSD1, RETREG2, RETREG3, RGS17, RGS6, RHBDL2, RHCG, RIMS3, RIN1, RIPK2, RIT2, RLBP1, RMC1, RMDN3, RNF123, RNF141, RNLS, RNPEP, RPH3A, RPTOR, RRAS2, RTF2, RTN1, RTN4, RTP1, RWDD1, SAMD10, SAR1B, SARM1, SBF2, SCAI, SCAMP1, SCFD1, SCG3, SCG5, SCLY, SCN1A, SCN2A, SCO1, SCRIB, SCRN3, SCYL2, SDC4, SDHAF4, SEC23IP, SEC24C, SELENOM, SEPTIN3, SEPTIN4, SERGEF, SETD9, SEZ6L, SF3B1, SGIP1, SGSM1, SGTA, SGTB, SH3GL3, SHC3, SHD, SHISA9, SHMT1, SIAE, SIPA1L1, SIRPA, SIRPB1, SIRT5, SKIC8, SLC12A9, SLC16A3, SLC20A2, SLC24A2, SLC25A12, SLC25A17, SLC25A19, SLC25A24, SLC25A40, SLC29A2, SLC30A9, SLC35A4, SLC35G2, SLC38A3, SLC39A10, SLC44A2, SLC4A1AP, SLC4A8, SLC5A6, SLC6A11, SLC75A1, SLC7A8, SLC8A1, SLC8A2, SLC8A3, SLC9B2, SMCR8, SMG6, SMPD3, SMYD5, SNAP29, SNAP91, SNCA, SND1, SNF8, SNX1, SNX11, SNX16, SNX17, SNX19, SNX27, SNX29, SNX32, SNX8, SOAT1, SORBS3, SORCS2, SORCS3, SOWAHA, SPATA2, SPATA33, SPATS2L, SPECC1, SPEG, SPRY2, SPRYD4, SPTB, SPTBN2, SRR, SSB, STARD3, STARD7, STAT6, STAU1, STBD1, STIP1, STK32C, STK38L, STK4, STON2, STUM, STX1B, STX4, STX6, STXBP5, SUN2, SYN2, SYNDIG1, SYNPO2, SYT13, SZRD1, TAC1, TACC2, TANC2, TANGO2, TARS2, TBC1D13, TBC1D19, TBC1D5, TBK1, TDRKH, TECPR1, TERF2IP, TEX264, TGFBRAP1, TGOLN2, THEM6, THOP1, THSD7A, THUMPD3, TIPE3, TIRAP, TKFC, TKT, TLCD4, TM6SF1, TMA7, TMCC2, TMEM106B, TMEM120A, TMEM120B, TMEM132B, TMEM165, TMEM169, TMEM175, TMEM230, TMEM231, TMEM25, TMEM33, TMT1B, TMX1, TNR, TOM1L2, TOMM34, TOR1A, TOR1AIP2, TP53BP1, TPCN1, TPD52L2, TPM1, TPP1, TPP2, TPPP3, TPRKB, TRAF2, TRAF3, TRAPPC3, TREX1, TRIAP1, TRIM28, TRIM4, TRIM65, TRMT1, TRMT61B, TRUB1, TSFM, TSLIG3C, TSPAN14, TSPAN8, TSPO, TTC1, TTC19, TTL, TTYH3, TUBG2, TWF2, TXNDC15, TYW5, UBE2R2, UBE2V1, UBE2Z, UBE3B, UBFD1, UBQLN4, UBXN2B, UFSP1, UGDH, UMPS, UROS, USP4, USP47, UTRN, VAMP2, VAMP4, VCP, VDAC2, VKORC1, VPS37B, VPS4A, VWC2L, WASHC3, WDFY3, WDR18, WDR6, WIPF3, WIPI2, WNK2, WWP2, XPNPEP1, XRCC6, YARS1, YEATS4, YIF1A, YOD1, YWHAE, ZC3H15, ZDHHC5, ZFYVE1, ZFYVE21, ZMAT2, ZW10, ZYX, ZZEF1
Column: 41588_2025_2291_MOESM3_ESM.xlsx-Table_S11-Unnamed_2

Genes (545): AAGAB, ABCA7, ABHD10, ABHD6, ACAP2, ACO2, ACOT1, ACOT11, ACOT13, ACOT2, ACP6, ACSL6, ACTR1A, ADA, ADCY2, ADCY9, ADD3, ADPRHL1, ADRA1B, ADSL, AIF1, AK3, AK4, AKAP10, AKAP19, AKR1B15, ALDH5A1, ALG5, ALG8, AMZ2, ANKFY1, ANKMY2, ANKRD29, ANKRD39, ANO6, ANTXR1, ANXA11, ANXA2, ANXA4, ANXA5, AOC3, APEH, APMAP, APPL1, APPL2, ARHGEF37, ARMC10, ARVCF, ASAP3, ASB1, ATG101, ATG7, ATL3, ATP1A1, ATP1B3, ATP5PO, ATP8A1, ATXN3, AVEN, BCKDHB, BCR, BCS1L, BDH2, BIN1, BLOC1S2, BORCS5, BROX, BSDC1, BTN2A1, C15orf40, C19orf53, C1QBP, CA1, CA2, CA3, CA8, CALCOCO2, CALU, CAMKK2, CC2D1B, CCDC51, CCDC6, CCDC90B, CCT6A, CD109, CD14, CD151, CDC16, CERS4, CHCHD6, CHGB, CHL1, CHMP1A, CHMP3, CHUK, CISD2, CKMT1B, CLASP1, CLASP2, CLVS1, CMAS, CNNM1, CNPY4, CNRIP1, COMMD3, COMMD5, COQ6, COQ8A, COQ8B, COX15, CPN2, CPNE3, CPNE7, CPT2, CRLF3, CRTAC1, CRYZ, CTBS, CTH, CTSB, CTTNBP2NL, CWF19L1, CYP4F2, CYP7B1, CZIB, DCC, DCUN1D2, DDAH2, DDB1, DDX18, DECR1, DECR2, DEF8, DGKA, DGLUCY, DHODH, DHRS7B, DLAT, DLST, DNAJB9, DNAJC9, DNM1, DOCK1, DOCK5, DOCK9, DPAGT1, DPF2, DPP8, DPYSL2, DYNC2I1, EDC4, EEFSEC, EFNA1, EGFR, EIF2B1, EIF2B3, EMB, EML1, ENOSF1, ENPP6, ENTPD3, EPG5, EPHB2, EPS8L2, ERCC2, ERICH3, ERLIN1, ESYT2, ETFA, ETFDH, EVI5L, EXOC1, EXOG, EZR, F12, FAM171B, FAM174A, FAM185A, FAM8A1, FBXO2, FKBP1A, FLAD1, FLOT2, FNTA, FYN, GABRA6, GAD1, GALK1, GALNS, GART, GAS7, GBA1, GCSH, GFM1, GFRA2, GGA1, GGA3, GGT5, GHDC, GLMN, GLRX, GMFB, GMPPB, GNPDA2, GNPNAT1, GPX1, GRIP1, GRWD1, GSTA4, GSTK1, GSTM1, H4C6, HAPLN2, HBS1L, HDDC3, HDGF, HEXA, HIGD1A, HLA-A, HLA-C, HLA-E, HNRNPC, HOPX, HSCB, HSD17B7, HSP90B1, HSPA1A, HSPB8, HSPD1, HYI, HYKK, ICA1L, IDH2, IDUA, IFI30, IFIT2, IFIT5, INTS14, IQGAP1, IQSEC1, ISYNA1, ITGA2, ITGA6, ITGA7, ITGAM, JAM2, JMJD7, JMY, KARS1, KCNMB4, KCTD1, KCTD9, KDSR, KIAA0513, KIAA1549L, KIF21A, KPNA2, KPNA3, LAMTOR3, LANCL1, LAYN, LCMT1, LDAF1, LGALS3, LIG3, LIPT2, LMF2, LMNA, LNPEP, LNPK, LPCAT1, LRRC59, LRSAM1, LSP1, LSS, LXN, LY6H, LYRM9, LZTFL1, MACF1, MAL2, MAN2B2, MAN2C1, MAP1LC3A, MAP1S, MAP2K2, MAPRE3, MARK3, MBLAC1, MBLAC2, ME1, ME2, METAP1, MGLL, MICU3, MISO1, MIX23, MLEC, MMP24OS, MPZ, MRAS, MRE11, MRM3, MROH1, MRPL9, MRS2, MSH5, MSMO1, MSTO1, MTARC2, MUL1, MUSTN1, MVK, MYADM, MYDGF, MYH14, MYL6B, MYO18A, MYOM2, NAA80, NBAS, NCK1, NDUFAF2, NDUFAF5, NDUFAF7, NEDD4L, NIF3L1, NIPSNAP2, NIPSNAP3B, NME1, NOB1, NOP9, NPEPPS, NPM2, NPTXR, NRBP2, NRIP2, NSFL1C, NSMAF, NT5DC2, NT5DC3, NUB1, NUDT9, NUMB, NUP210, NUP93, OMA1, OPLAH, ORAI2, OXNAD1, PACS1, PACSIN2, PAFAH1B2, PAG1, PAM16, PANK2, PANK4, PAPLN, PARL, PCCA, PCDH9, PDCD6IP, PDE1A, PDE1C, PDIA3, PDPR, PDS5B, PDXK, PEF1, PFKM, PGP, PGS1, PHLDB1, PHYKPL, PIGU, PISD, PLCL2, PLCXD3, PLD1, PLD2, PLEKHA2, PLEKHA6, PLPP6, PLSCR4, PLXNA1, PLXND1, PMM1, PNMA8B, PNPLA8, PNPO, POFUT1, PPA1, PPCDC, PPM1H, PPME1, PPP1R12A, PPP1R12C, PPP2R5C, PRKAB2, PRKN, PRMT2, PRXL2B, PSAT1, PSPH, PTGFRN, PYCR3, QPRT, RAB37, RAB3A, RAB3C, RABEP1, RABEPK, RALY, RANBP6, RAPGEF2, RARRES2, RASA2, RASGRP2, RBBP9, RBKS, RBP1, RCL1, RCN2, RELA, RELCH, RFTN1, RIOX1, RLBP1, RNLS, RPAP1, RRAS2, RUSF1, S100A11, SBSPON, SCAI, SCCPDH, SCFD1, SCG5, SCN4B, SCRN1, SCRN2, SDR39U1, SELENOS, SEMA7A, SENP8, SETD9, SFXN1, SFXN3, SHF, SHMT1, SHOC2, SIRT5, SLC16A7, SLC1A4, SLC22A5, SLC25A15, SLC25A46, SLC5A6, SLTM, SMIM26, SMIM8, SNX1, SNX11, SNX15, SNX32, SORD, SPATA33, SPR, SRR, SRXN1, STK39, STX17, STX1A, STXBP6, SUGP2, SUMF2, SUSD5, SYNM, SYNPR, SYT12, SYTL2, TALDO1, TANGO6, TATDN3, TAX1BP3, TBC1D1, TBC1D10B, TBC1D13, TBC1D15, TBC1D4, TBC1D5, TBC1D9B, TBCD, TCP11L1, TDP2, TDRD7, TDRKH, TEFM, TFB1M, THEM6, THRAP3, TIPE3, TIRAP, TKT, TMED8, TMEM120A, TMEM14C, TMEM177, TMEM231, TMEM33, TMEM70, TMPRSS5, TMX3, TPD52L1, TRAF3, TRIQK, TRPM3, TRUB2, TSTD1, TTC39C, TTC5, TTI2, TTLL12, TXNDC16, TXNRD1, UBA2, UBE2J1, UBE3C, UBXN1, UFL1, UMPS, UQCC6, VAPB, VAT1L, VDAC3, VKORC1, VMA12, VPS13D, VXN, WDFY1, WDR6, WDR73, YIF1A, ZFYVE19, ZMPSTE24
Column: 41588_2025_2291_MOESM3_ESM.xlsx-Table_S12-Unnamed_1; 41588_2025_2291_MOESM3_ESM.xlsx-Table_S12-Unnamed_2

Genes (33): AGPAT3, ALG8, APPL2, COLGALT2, CRK, CTSH, DNAJB1, DPP3, GAA, GAB2, GSTO1, HYKK, MSRB2, NDUFS2, OSBPL6, PECAM1, PHB1, PIP5K1C, PLEKHM2, POGLUT3, PRKAG2, RHOJ, SIRAL1, SLU7, TBCD, TFAM, TMEM63A, TMPRSS5, TXNDC12, UEVLD, WARS1, WIPF3, ZNF346
Column: 41588_2025_2291_MOESM3_ESM.xlsx-Table_S13-Unnamed_1; 41588_2025_2291_MOESM3_ESM.xlsx-Table_S13-Unnamed_2

Paper: PMC12425806 (part 3 of 6)
